Gene lists read by software from the paper's tables and supplementary files (Rummagene). Names were converted to human gene symbols, whatever the organism studied; row order is not kept.

Genes (8): C5, C3, C12orf57, C9, C2, C7, C4A, C6
Column: genes-15-01550.nxml-Table_4-Cluster_Code

Paper: PMC11727847
